Paper: PMC6326690
Source: Rummagene, which extracts columns of genes from supplementary tables. Genes are given as human symbols even where the study used another organism, and not in the table's order.

Column: aging-10-101683-s002.xlsx-S25_DEG_overlap_blood-Table_S25_Overlap_of_genes_that_are_differentially_expressed_in_rat_and_giant_mole-rat_blood
Caption: mole-rats (young: approximately 1.5 years at average; elderly: approximately 6.8 years at average; see **Tables S1-S3**)
Genes (656): AAGAB ABCE1 ABHD5 ABI1 ABLIM1 ACAP2 ACBD4 ADAM17 ADAM8 ADAP1 ADGRG3 AFF3 AFG3L2 AGFG1 AGGF1 AHCTF1 AKT1 ALDOA ALOX12 ALPK1 ALPK2 ANAPC5 ANKRD12 ANKRD13C ANKRD27 ANKRD46 ANPEP ANTXR2 ANXA1 ANXA6 AOAH AP1S2 APEX1 APOBEC1 ARAP1 ARAP3 ARFGEF1 ARHGAP26 ARHGAP27 ARID3A ARL3 ARL6IP5 ARPC5 ARPP21 ARRDC3 ASAH1 ATG3 ATIC ATOX1 ATP10D ATP6AP1 ATP6V0C ATP6V0E1 ATP6V1B2 ATP6V1D ATP6V1H ATP8A1 ATP8B4 ATXN10 ATXN7L3 AUH B2M BANK1 BAX BAZ1A BCL10 BCL3 BCL6 BICDL1 BID BIRC3 BMP2K BMX BNIP2 BST1 C1RL C2CD2L C5AR1 C5AR2 CAMKK1 CAMKK2 CAPG CAPZA2 CARMIL2 CASP3 CCDC69 CCM2 CCNG2 CCR1 CCR7 CCRL2 CD101 CD14 CD164 CD244 CD247 CD27 CD300A CD300LB CD302 CD3E CD48 CD7 CD79B CD8B CDC42EP3 CDC42SE1 CDIPT CEBPB CEP85 CEPT1 CERS6 CHD3 CHMP5 CHST12 CHSY1 CKAP4 CKLF CLEC12A CLEC4D CLEC4E CLEC5A CLEC7A CLPTM1L CMTM6 CNOT6L COA8 COMT CORO1C CPNE2 CR2 CRAT CRISPLD2 CRK CRLF2 CSF2RB CSF3R CTBS CTSH CXCR2 CXXC5 CYRIA CYTH4 DAPK1 DAPP1 DCAKD DECR1 DEGS2 DENND2D DENND3 DGAT2 DGKA DGKH DHRSX DNAJC15 DNASE1L1 DOCK10 DOCK11 DOCK5 DRAM1 DRAM2 DTX1 DUSP1 DVL3 EED EEFSEC EFHD2 EHBP1L1 EHD4 EIF2AK3 EMC2 ERLIN1 ETS2 ETV3 EXOC6 EXOSC5 F5 FAM8A1 FARP2 FAS FASTKD4 FBXL5 FCER2 FCGR2A FCGR2B FCRLA FGD3 FGR FILIP1L FKBP4 FLOT1 FLOT2 FMNL1 FNDC3B FOXP4 FPR1 FRY FURIN FUT8 GAB2 GALNT11 GAPDH GART GATA3 GBE1 GCA GCNT2 GGNBP2 GIMAP7 GINM1 GLRX GMIP GNAS GNG10 GNG5 GNL3 GP1BA GP6 GPI GPR107 GPR141 GPR18 GPR55 GPR65 GPSM3 GPT2 GSAP GSK3B GSKIP GTF2I GYS1 H1-10 HCK HDAC10 HEBP2 HELB HGH1 HIP1 HMOX1 HNRNPA1 HNRNPA3 HNRNPH2 HNRNPL HOPX HP HSPD1 IFIH1 IFNGR1 IFNGR2 IFT46 IGSF6 IKBKB IL10RA IL10RB IL13RA1 IL15RA IL18RAP IL1B IL1R2 IL1RN IL2RG IL6R IPO4 IRAG1 IRAG2 IRAK3 IRF1 ISYNA1 ITCH ITGAM ITGB2 ITM2B ITM2C ITPKB ITPRID2 IVNS1ABP JAML JDP2 JUNB KCNN4 KDM1B KLHL5 KRAS LACTB LAMP2 LAS1L LBH LBP LCK LCP1 LCP2 LDLRAP1 LEF1 LGALSL LILRB3 LIMD1 LIMK1 LIPA LPCAT2 LPP LRRC25 LRRC28 LTA4H LY96 LYN MALT1 MANBA MAP1LC3A MAP3K8 MAPK14 MAPK6 MAPRE2 MARCHF1 MBOAT1 MCL1 MCM6 MCTP2 MEA1 MEFV MEIS3 MFGE8 MICAL1 MILR1 MMP9 MOV10 MRPL16 MRPS18B MRPS27 MSL1 MTHFD1 MTMR1 MTMR12 MXI1 MYADM MYBBP1A MYD88 MYL9 MYO1C MYO1F NABP1 NADK NAMPT NAPG NCF2 NDEL1 NDUFA10 NEB NEK6 NEMP2 NFAM1 NFATC1 NFE2L2 NFKBIA NFKBID NFKBIZ NHERF1 NINJ1 NISCH NLRC5 NME3 NNT NOD1 NOD2 NOL9 NOP56 NPC1 NPTN NR1H2 NSG1 NUMB NUP85 OPN3 ORAI1 ORMDL2 OSTF1 OTULINL OXA1L P2RY13 PA2G4 PANX1 PAX5 PCK2 PCM1 PDCD4 PDE7A PDK2 PDPK1 PDS5A PES1 PFKFB4 PGAM5 PGRMC2 PIAS3 PICALM PILRA PIP5K1B PLA2G2A PLCG1 PLCG2 PLD1 PLEKHG3 PLEKHH3 PLEKHO2 PLSCR3 PLXNB2 PMVK POLA2 POLD2 POLRMT PPDPF PPP1R10 PPP1R12C PPP2R5A PPP5C PPT1 PRAM1 PRKAR2B PRKCB PRKCD PRKCQ PRKD2 PRPF19 PSEN1 PSME4 PSTPIP2 PTAFR PTBP1 PTBP3 PTPN1 PTPN12 PTPRE PTTG1IP PXN PYCR2 QSOX1 RAB11A RAB11B RAB18 RAB1A RAB31 RAB32 RAB3IP RAB43 RAB4B RAF1 RALB RALGAPA2 RALGPS2 RAP1GDS1 RAP2C RARA RARG RASA3 RASGRP1 RASGRP4 RBFA REEP5 RELT RET RETN RETREG1 REXO4 RFC1 RGS2 RHBDF2 RHOH RHOQ RILPL2 RIN2 RIPK2 RNASEK RNF13 RNF144B RNF19B RNF41 ROCK1 RPA1 RRM1 RTN4 RUFY4 RUVBL2 SAP30L SAT1 SBNO2 SCAP SCD SCML4 SEC14L1 SELL SELP SELPLG SEMA3G SERINC3 SERP1 SFT2D1 SGK1 SGK3 SGPP1 SH2B3 SH3BGRL SH3BP2 SHC1 SHKBP1 SHMT2 SIGIRR SIGMAR1 SIRPA SLC11A1 SLC12A2 SLC12A9 SLC16A3 SLC22A23 SLC25A45 SLC28A2 SLC2A6 SLC37A2 SLC38A6 SLC49A4 SLC6A6 SLC71A2 SMARCA5 SMARCAL1 SMIM11 SMPD2 SMPDL3A SMPDL3B SNTA1 SNX10 SNX18 SNX19 SOAT1 SOCS2 SOD2 SORL1 SPIDR SPPL2A SQSTM1 SRGAP2 SRGN SRSF6 SSH2 SSRP1 ST3GAL2 ST3GAL3 ST3GAL4 ST6GALNAC4 STAB1 STARD5 STAT6 STAU1 STEAP4 STIM1 STIM2 STK17B STOM STXBP3 SUSD3 SYNJ1 SYPL1 SYTL1 TAGAP TAP1 TAPBP TAX1BP3 TBC1D10B TBC1D14 TBC1D2 TBC1D23 TBC1D8 TBCC TCERG1 TCF7 TENT5A TEX10 TEX264 TFEC TGFB2 TGFBR2 THEMIS2 THYN1 TIFA TIPARP TLR1 TLR2 TLR4 TLR6 TLR8 TM6SF1 TM9SF2 TM9SF3 TMCC3 TMCO6 TMEM106A TMEM127 TMEM150B TMEM168 TMEM204 TMEM205 TMEM234 TMEM38B TMX3 TNF TNFAIP2 TNFAIP8 TNFRSF1A TNFRSF1B TOP1 TOP2B TOPBP1 TOR1AIP1 TP53 TPCN2 TPD52 TPMT TRIM28 TRIOBP TRPM2 TSPAN14 TTC27 TTC7B TXNIP U2AF1 UBA2 UBA3 UBASH3A UBC UBQLN2 USP3 USP32 USP33 UTP4 UVRAG VAT1 VAV1 VAV3 VMP1 VPS11 VWF WAS WBP1L WDFY3 WDR46 WIPI1 WSB1 XPO6 XRN2 YPEL5 YWHAG ZBTB4 ZBTB7B ZC3H12D ZEB2 ZFP36 ZSWIM6 ZYX ZZZ3

Column: aging-10-101683-s002.xlsx-S26_DEG_overlap_heart-Table_S26_Overlap_of_genes_that_are_differentially_expressed_in_rat_and_giant_mole-rat_heart
Caption: mole-rats (young: approximately 1.5 years at average; elderly: approximately 6.8 years at average; see **Tables S1-S3**)
Genes (36): ABAT ACAA2 ADAM33 ADRA1D BEX3 CCN5 CD163 CDC25B CFB CPEB1 CPS1 CPT2 CRLF1 DDAH2 ETFRF1 FAM151A GALNT17 GPT HPX HTATIP2 ITIH3 KLHDC3 LSS MAP7D2 MGST1 PCDH12 PCK1 PITHD1 PTGR2 RABGAP1L TANGO2 TMEM71 TRANK1 WASF3 WDR41 XDH

Column: aging-10-101683-s002.xlsx-S27_DEG_overlap_kidney-Table_S27_Overlap_of_genes_that_are_differentially_expressed_in_rat_and_giant_mole-rat_kidney
Caption: mole-rats (young: approximately 1.5 years at average; elderly: approximately 6.8 years at average; see **Tables S1-S3**)
Genes (21): ANK2 COL1A2 COL3A1 COL4A2 CTSK CTSS FAM151A FBXO2 FGD6 FLNC FN1 IL17RE KLC1 KY PPM1E SASH3 SBF1 SHMT1 SLC5A8 TMEM125 TREM2

Column: aging-10-101683-s002.xlsx-S28_DEG_overlap_liver-Table_S28_Overlap_of_genes_that_are_differentially_expressed_in_rat_and_giant_mole-rat_liver
Caption: mole-rats (young: approximately 1.5 years at average; elderly: approximately 6.8 years at average; see **Tables S1-S3**)
Genes (7): C4A FGA FGB FGG FRAS1 SCRN1 SLC13A2

Column: aging-10-101683-s002.xlsx-S29_DEG_overlap_skin-Table_S29_Overlap_of_genes_that_are_differentially_expressed_in_rat_and_giant_mole-rat_skin
Caption: mole-rats (young: approximately 1.5 years at average; elderly: approximately 6.8 years at average; see **Tables S1-S3**)
Genes (7): DACT1 DDAH2 FFAR2 GPX7 HTRA3 PMP22 SRPX
